Paper: PMC11230759 (part 1 of 2)
Source: Rummagene, which extracts columns of genes from supplementary tables. Genes are given as human symbols even where the study used another organism, and not in the table's order.

Column: cm9-137-1603-s001.xls-Supplementary_Table_1-Supplementary_Table_1_The_marker_gene_list_of_three_clusters_for_NK_T_cells; cm9-137-1603-s001.xls-Supplementary_Table_1-Unnamed_7
Genes (541): APOBEC3G, MAP3K8, MMP24OS, CTSD, UBE2L6, DOK2, CLIC1, CNBP, PIGS, TBX21, SLA, MESD, UQCR11, RPS3A, CIRSR, RHOG, YBX1, MAF1, POLR2G, AURKAIP1, LSM14A, COX8A, CAPN2, PPP1CA, MRPS34, RASSF5, ABI3, MT-ND4, RNASEH2C, HEXA, TRIM22, ARPC2, GZMH, SHISA5, TMCO1, NEDD8, GLG1, SDF4, LSM7, NDUFA1, DCTN3, DGUOK, CTDSP1, PPP4C, LRPAP1, HLA-DPB1, DNAJA1, CTSW, GAPDH, CCL4, ETS1, AOAH, GIMAP7, LY6E, DRAP1, LCP2, IDH2, AHNAK, ATP5F1A, PLEKHJ1, RPS27L, RER1, RASSF1, UCP2, RAP1B, RPL5, BRK1, RPL34, ATP6V1E1, S100B, AP2M1, TMBIM6, ABHD17A, PRMT2, HLA-A, SNRPN, CD63, PSMA1, PLAAT3, DGKZ, IK, PSMB6, ARPC3, PSMB9, NCOR1, HIGD2A, NHERF1, PRF1, MZT2B, ISCU, ADGRG1, RHOC, SPN, LGALS1, CSNK2B, SERBP1, SDHC, TECR, TBC1D10C, PTPN6, BAX, SRPK2, HLA-B, DDX6, SH2D2A, TSPAN32, UBE2F, CASP1, ITGAL, DNAJC15, GABARAP, CALM3, ANXA11, FCRL6, SEC61B, TRIR, PIM1, NKG7, CMC1, RPL37, RHOA, PDIA3, SP100, MPG, DUSP1, ADAM8, EIF1, PRDX5, ANXA2, PPP1R18, SAMD9, PTPN18, ZMAT2, NSD3, HMGN2, RPL37A, TTC38, PLEK, UBC, RASAL3, ARF5, ZCRB1, XRCC5, SIPA1, ILF2, TUBB, RPL7A, ZFP36, DIP2A, RPS20, GPSM3, ATP5F1D, ARL6IP4, AUP1, CBX3, GET3, FCER1G, CIAO2B, GZMB, PRP4K, RTF1, CD38, PSMB7, ACTG1, HSPA8, SIGIRR, ISG20, RPL7, CYTH1, IFITM1, ATP5PO, RPS6KA1, SHFL, CXCR4, ARF6, KLF2, SCAND1, UBB, MT-ATP6, SKAP1, TGFB1, S1PR5, RCSD1, SAP18, CHD2, SLFN5, PSME1, LAMTOR1, BTG1, RNF167, RSF1, YWHAQ, CHST2, CCL5, STUB1, CMTM3, RNF213, MT-ND3, DUSP2, EIF6, S100A9, CCL3, DBNL, TSTD1, AREG, NDUFB7, AKAP13, FRG1, ELOF1, RPL21, TNFRSF1A, COPZ1, ATP1B3, NDUFA7, DONSON, ARHGEF1, EBP, PSMB8, TXNL4A, RPL31, PIN4, EVL, DHRS7, LAIR2, PRELID1, SERF2, FBXO7, THOC7, MT-CO3, CDKN2D, RPS15A, MT-CO1, TPR, HMOX2, RPL17, UBE2D3, RAB8A, DNAJC1, PSMD8, EWSR1, LAMP1, RPS4Y1, EFHD2, CX3CR1, RPL39, APMAP, MICOS10, RHOH, CTSS, PRKX, M6PR, CAST, PCBP2, PSMD13, UBE2I, CYTH4, CD74, BST2, PGAM1, ZFP36L1, TERF2IP, TADA3, PSME2, TRIM56, EIF2AK2, MIF, MDH2, BTN3A2, HLA-DRB1, XAF1, ATP5MC3, MT-CYB, FOSL2, TBCB, ERP29, CHCHD2, P4HB, TRAPPC1, VASP, CEP78, CYB5B, CISD3, ARL4C, LYZ, CAP1, RBCK1, VSIR, NDUFC2, ADGRE5, IGF2R, CAPZB, SELENOK, ISG15, HLA-F, SELENOH, NDUFV2, TSPO, RAC1, FNTA, VIM, PTPN4, RNF166, ZAP70, RNF126, RALY, GNG5, AGTRAP, RGS2, NDUFS5, LAT2, EMC4, RNF181, IFI44L, IFI6, ENO1, ARHGDIA, TMA7, SAMD9L, GZMA, SH3BP5, RPL36AL, FGR, MYO1G, ANXA6, ECH1, GBP2, ARPC1B, RPS19BP1, CYBA, MTLN, CD48, RPS24, SNRPB, ACP1, IFITM3, KPNB1, MRPL33, JCHAIN, CHST12, HBA1, ITGB7, TMIGD2, ANXA1, MRPL41, H2AZ1, RPS4X, HCLS1, GNB2, GLRX, TSEN54, GFOD1, MAPK1, PTP4A2, NUCB1, SNRPE, TAGLN2, RGS19, PSMB10, MDH1, XBP1, HBA2, PPP1R7, RAB11B, RPL32, CCDC69, MGST3, MYOM2, NAP1L4, TRAF3IP3, RPS27A, CD244, IL2RG, ARPC5L, MT-CO2, IRF7, PPIB, C11orf58, ARF1, MX1, VAMP2, PRR13, LAPTM5, LAMTOR5, LNPEP, DBI, HMGN3, NDUFAF3, WAS, FGFBP2, PNRC1, SLAMF7, EIF2S2, STAT1, FBXO6, CST7, OSTF1, MITD1, ACTN4, IFI16, SNF8, WDR1, ARHGAP9, S100A11, NDUFS2, TYMP, CRIP1, RAN, PPIA, HDDC2, IRF3, DSTN, COXFA4, RTN4, NT5C, GYPC, HLA-C, PSMC5, MSN, LIMD2, SZRD1, WIPF1, RNF5, RBX1, SELPLG, NDUFA12, CFL1, PLEKHF1, GNLY, HLA-DRA, FCGR3A, ATF6B, DYNLRB1, KLRD1, DDX5, CD53, TLE5, PSAP, ATP5IF1, CCND3, S100A8, FMNL1, IGFBP7, PRSS23, PCBP1, CTSC, CALM1, HLA-DPA1, HAVCR2, DDIT4, RPN2, CD247, SDHD, ASCL2, EIF3H, TMEM179B, SH3BGRL3, TPM3, HNRNPD, PKM, RAB5C, SPON2, ASAH1, COX6A1, HBD, PLAAT4, EMP3, PRDX2, MRPL34, TAP1, SAMHD1, CAPNS1, RHEB, CLTA, SRSF9, ALDOA, ZFP36L2, S1PR4, RAC2, MLLT6, UQCRFS1, TAOK3, FTH1, ARHGDIB, DNAJB11, MT-ND5, CCT7, JTB, PYCARD, RAB5IF, ITGB2, HNRNPA2B1, ARHGEF3, ZNF90, STK10, ATP6V0E1, VDAC3, IRF9, RSBN1L, GSTO1, NEMF, MRPS18C, KLF6, CD160, CALR, TPI1, PPP2R1A, NCR3, STX8, HNRNPC, PDLIM2, APBB1IP, RPS11, BIN2, HBB, POLR2E, RPS26, TSC22D4, MT-ND2, ADA, GLIPR2, IQGAP2, TRMT112, IDI1, GIMAP2, RTF2, UQCRQ, ARL6IP5, METTL9, IFI35, GSDMD, SDF2, CXXC5, GNG2, FERMT3, PARK7, HLA-E, TMSB10, SERPINB1, PDAP1, YPEL3, CYCS

Column: cm9-137-1603-s001.xls-Supplementary_Table_2-Supplementary_Table_2_The_marker_gene_list_of_ten_clusters_for_T_cells
Genes (989): ID2, CD2, NDUFA6, ATP5MC3, UFC1, MT-ND2, PABPC1, ANXA6, THUMPD1, PCED1B, IL16, NDFIP1, OCIAD1, YWHAQ, TCF7, ILF3, HMOX2, ITM2A, TXK, EIF2A, HP1BP3, GNB2, DENND2D, HLA-DRB1, CHCHD10, LSP1, HLA-E, CYCS, FOS, MT-CO1, TMEM243, UQCRQ, YPEL5, SRSF2, ETS1, NAP1L4, APBB1IP, SERF2, SYNE2, MT-ATP6, CCDC88C, RAB7A, PTPRC, PPHLN1, ENSA, COX7A2, GIMAP1, JPT1, RPL17, RBIS, JCHAIN, IFITM1, RPL4, PQBP1, SRGN, MRPL57, HNRNPDL, RPS10, ATP5IF1, BUB3, RAC2, ANXA2, ANXA1, C11orf58, AP2M1, CD27, TPR, HLA-B, AQP3, RPL7A, ARHGAP9, CSNK1A1, ADAR, PATL2, MRPL43, CCNI2, RPL24, ATF6B, TRAT1, ARPC2, CCR7, LCP1, DDX5, HBD, AIF1, FKBP2, ARHGDIA, UQCR10, SH2D1A, GZMM, RPL32, TPM3, NDUFB5, OAZ1, HLA-DRB5, CD63, SDCBP, UBC, SRP14, CD53, LCK, TBCB, VAMP5, DUSP2, CD52, RPS27L, CHST12, ZAP70, ARPC5L, VPS51, CPNE1, ABRACL, FAM174C, RPS23, IFITM2, CD3D, LDHB, NKG7, LAMTOR5, KARS1, PDCD6, IL2RG, SUMO3, PAXX, COX11, P4HB, SLC3A2, M6PR, AMD1, SEC61B, RPS9, HTATSF1, TAP1, PSMB1, SF1, RABAC1, LTAP1, TSPAN14, GADD45B, TRIM56, EIF4H, FGD3, TMSB10, TMEM219, ERP29, RPS21, DBNL, HMGB1, PARK7, HMGN3, COXFA4, RPS18, S100A4, TMEM50A, HNRNPA3, FAM107B, RBM39, POMP, PLK3, MAF1, PSMA2, CSTB, TAPBP, GZMH, HNRNPA1L2, EIF3E, XRCC6, CXCR4, RNF167, CCNL1, C1orf162, BCAS2, RPL41, OXNAD1, SNRPB, RPS5, PLAAT4, UBE2D2, RBMX, LEPROTL1, DUSP12, PSMB3, TUBA4A, XCL2, TNFAIP3, MRPS33, EIF4G2, NDUFB7, HLA-C, SIGIRR, RPL11, GZMA, NBEAL1, GNLY, RPL12, IFI27L2, USP10, PPP2R5C, MTDH, EIF2S3, EEF1B2, EIF5A, EVI2B, UBE2I, HCST, PSME2, CD8A, NDUFA3, TMCO1, SOD1, RPL3, CLIC1, MT-ND3, TYROBP, ALOX5AP, S100A9, RPS29, TRABD2A, TMEM107, NDUFA12, DNAJB1, EEF1D, OSTF1, RPS25, BCLAF1, CD247, PAIP2, SAMD3, MRPS18B, RNF181, PGK1, PA2G4, FRG1, CORO1A, CD47, RPL21, NPM1, DDX6, GPR183, SAT1, RPL36A, CTSS, PPDPF, EIF4A1, ABHD14B, PSMA7, BRK1, CCDC12, DGKA, IER2, ARF1, SSU72, ARPC3, RPS17, ANAPC16, COX6B1, STK17A, CD55, RNPS1, CCDC69, COA1, H2AZ2, UBE2L3, LAMTOR1, DDOST, RPL18A, RPL28, RPS27A, FHIT, UBE2K, FLNA, TNFAIP8, RNASET2, COX5A, CCT6A, SMIM26, PIM2, SAP18, TMEM14C, LITAF, RACK1, RPL35A, NAA10, HSP90AB1, MYO1F, VAMP8, ERH, EZR, BIN1, NDUFC1, PDCD5, ATP5F1A, SELENOK, CIRBP, RCAN3, PPP4C, IL32, CMTM6, SNRNP70, ICAM2, TPI1, ARF6, RGS1, SH3BP5, IMPDH2, CD48, RASAL3, ARHGAP15, PPIA, CYTH1, RPS3A, CAP1, HBM, DEK, PSMA4, TPT1, NCOR1, LAMP1, TLE4, PBXIP1, UBL5, PPP1R11, MT-CO3, STAT1, COX8A, ARL6IP1, EIF3G, CALR, PIM1, MZT2B, ABI3, LAPTM4A, ACAP1, LMAN2, SAMD9, YBX1, RPS19BP1, CKLF, SNRPG, RSL1D1, CAPZA1, PPP1CA, ATP6V1E1, HLA-DPA1, NACA2, UBE2L6, PET100, TMED2, ECH1, TESPA1, GMFG, MRPL54, RAB8A, C12orf75, CD99, HBB, MRPL11, CD6, PTBP1, PRDX2, TRMT112, PRELID1, TSTD1, HADHA, NDUFA13, MAP1LC3B, BUD23, CASP1, SARAF, ISG20, PPP1R2, BSG, PSMB10, MYDGF, HNRNPA1, RPL18, FCMR, CSDE1, NDUFB8, LSM14A, SUB1, RPS19, DNAJA1, DDX24, RPL5, RPL7, NHSL2, YWHAZ, CDK2AP2, CFL1, GIMAP7, PRMT1, IGLL5, TBC1D10C, SHISA5, RAC1, RPS20, JUN, APEX1, TMSB4X, MYH9, OST4, HLA-A, ZNHIT3, CTSC, SLC25A51, TRIR, ALDOA, CNBP, NOP53, RPL13A, CSNK2B, KRTCAP2, MT-ND1, NR4A2, GTF2A2, ZFP36, HNRNPH1, PPP1CB, ARPC1B, PCBP2, HLA-F, IL7R, RPL37, HSPA1A, HIC1, SELL, MRPL23, BIN2, HNRNPR, CCT4, PNRC1, SRSF11, PTP4A2, IGBP1, THOC3, EIF4B, RNF7, HSPA8, PPP1R15A, NDUFB9, ERAP2, SNRPB2, ATP5F1E, EIF2S2, SPCS2, DYNLL1, TUBA1B, CAMK4, RCSD1, CHCHD7, RPL10, CDC37, RPL31, SLC2A3, PPIB, DEFB1, GUK1, HNRNPM, MIF, ATP5ME, PRP4K, TMEM106B, DDIT4, RPS28, RPL38, RPS14, ANP32B, LSM7, SRRM2, PRDX6, CHMP3, DUSP11, FCGR3A, TMBIM6, PEBP1, ARPC5, SRSF5, HSPE1, POLR2J3, RPS8, BTF3, NPC2, NSD3, SRSF4, HDDC2, MT-ND4, RAB5C, RAD21, MPC2, GIMAP4, ARHGAP45, CDKN1B, RPS15, CNN2, CFLAR, POLR2L, NBDY, IFT25, FNBP1, MBP, FKBP8, S1PR4, WDR83OS, LIMD2, LEF1, KTN1, ATP5F1B, ENO1, PDCD10, TZMP1, DBI, GYPC, GHITM, IDH2, SERP1, PSMB6, RBX1, HSPA1B, DYNLT1, ARF5, TOMM20, FXYD5, GNAI2, RPL13, ATP6V1F, UQCRFS1, AKIRIN1, CDC42SE2, TGFB1, EEF1A1, ARGLU1, KLF3, CD3E, NFKBIA, SSR4, COX7B, CST7, CEMIP2, SUPT4H1, TAF1D, PCNP, CR2, SOCS3, ARHGEF1, MT-ND5, CTSW, LAPTM5, AKNA, PAK2, CRIP1, NDUFA11, ITGB1, FYN, RPSA, RSRP1, EMP3, FGFBP2, ATF4, CMC1, NOSIP, EEF2, NSMCE1, GNG5, PRKX, TENT5C, RPS27, SLC25A6, HNRNPF, PDCD4, MLLT6, RPS4Y1, IMP3, RPS16, SRSF7, DRAP1, IRF1, PNISR, CALM2, GABARAP, SBDS, NDUFA2, HOPX, RHOG, B2M, HSP90B1, BTG1, VIM, PGAM1, GRK6, SLFN5, ARL4C, ANXA13, NARS1, GZMK, EVL, COPS9, PYURF, IK, KHDRBS1, S100A11, H3-3A, ATP5MJ, EFHD2, PSME1, RNH1, RPL23A, SLIRP, PCM1, DSTN, EIF3F, S100A6, ATP1A1, COPE, HSPB1, UBB, COX6A1, ST13, SLC25A5, MICOS10, DNAJB6, DNAJB12, RPS6, DGUOK, MRPL33, ATP6V0E1, APH1A, PTPN4, PSIP1, DOK2, NDUFS2, PRMT2, PSMD8, RPL29, BCL2, GLRX, ARHGEF11, RAD23A, ARL6IP5, RBM8A, TMEM63A, ATP5MF, JAK1, WBP2, CARD16, ATRAID, RAN, MAL, FYB1, NOP10, SSBP4, LTB, TMEM123, FMNL1, FOXP1, SKAP1, SIRAL2, MT-CO2, SH3KBP1, MED10, LRCH4, KLF2, RPA2, CIAO2B, SDHD, PLAC8, FERMT3, GNG2, SCP2, SRP72, TSHZ2, CALM1, BIRC3, CAPZB, NDUFA1, CMPK1, ACTG1, MYO1G, HLA-DPB1, GNAS, ZFAND1, ARHGAP4, ELF1, TNIP1, HBA1, TPST2, CD44, LY6E, ANXA11, S100A10, RPL27A, RPL36, RHOH, SLC25A3, FKBP11, MX1, VDAC2, PRF1, SEC61G, NCOR2, SVIP, APMAP, CD8B, RASGRP2, SPINT2, LNPEP, NACA, CAPN2, FCRL6, NAP1L1, EEF1G, TMA7, PRDX5, PARP8, MT-ND4L, EWSR1, RPS7, SPOCK2, DONSON, CHMP1B, GAPDH, FOSB, MAX, KLRB1, JTB, TAOK3, APOBEC3G, S100A8, ACTB, VSIR, CYLD, DAD1, RNF213, PSMB8, ADD3, LAT, RPL39, WAS, MYADM, TMEM160, CD7, KLRG1, CTSD, ACP1, H1-10, HMGB2, CCT3, PIK3IP1, ARPC4, ISG15, TRADD, AUP1, ACTR2, ITGB3, MYL12A, ATP5MK, SF3B2, LRRFIP1, ZNF90, MT-CYB, LUC7L3, COX14, ATP1B3, ATP5F1D, RAB5IF, HNRNPC, SQSTM1, WIPF1, GSTP1, TRAF3IP3, TSC22D3, HNRNPK, NDUFB10, RPS13, SRI, SUN2, MRFAP1, RPL27, NONO, CD37, DNAJB11, PCBP1, BST2, CORO1B, RPL15, BAZ2A, MZB1, MAL2, DDX3X, SNRPN, COTL1, EIF1, PRKCH, ARHGDIB, LBH, ELOB, SMDT1, SNU13, TCF25, CCL4, HCLS1, HNRNPA2B1, ITGB2, PKM, SELENOT, BLOC1S1, SERBP1, CIRSR, RPL19, RPL6, HNRNPA0, ZEB2, FIS1, ITM2B, RPL37A, PLP2, CCL5, RPL9, FGFR1OP2, LGALS1, GPSM3, RORA, AAK1, SPN, BTG2, GPBP1, NGFR, JUND, HSP90AA1, AHSP, LYZ, CD164, IFI6, TMEM59, LDLRAP1, MGAT4A, MCUB, EIF3L, ZNF331, KLHDC2, C9orf78, PRR13, SMAP2, PDCD1LG2, REL, PTPN6, TNFRSF25, UCP2, HSPD1, DDX51, GPR65, POLR2F, CD3G, ANKRD12, NDUFB3, ADGRE5, NHERF1, PYCARD, OPTN, NICOL1, TUBB, CALM3, PSMA3, C12orf57, PPA1, GZMB, CLEC2B, FTH1, SUMO1, RHOA, ARRB2, RAP1B, PFN1, INPP5D, IRF9, PPT1, FLT3LG, SPAG7, PTPN7, SCAND1, PYHIN1, COX5B, STAT3, RPL22, RGS10, NDUFB2, RIPOR2, MSN, MAGOH, RPLP1, H3-3B, RPS11, BZW1, C6orf62, IFI44L, RNF166, N4BP2L2, IL10RA, PPP1R18, ACTR3, CCNI, ACTN1, EIF4A2, ELOC, GCC2, TAGLN2, RPS12, RPS15A, MYL12B, KRT10, EVI2A, ING4, TRA2B, KLRD1, PDIA3, NDUFC2, DUSP1, PSAP, UQCR11, MDH2, SRSF9, PUF60, RUNX3, CD69, CD74, NECAP2, CBX3, RPL23, AKAP13, IDS, HBA2, CYBA, PLEK, TSC22D4, PSMA5, RPS2, CYTIP, REEP5, H4C3, PSMB9, EIF3H, HMGA1, ZFP36L2, RPL30, DDX21, RBM23, IFI16, CHCHD2, TUBA1A, COX7C, DNAJC8, ITGAL, RPLP2, TERF2IP, RPS4X, SH3BGRL3, TLE5, LYAR, PIK3R1, SP100, ISCU, MT2A, CIB1, MYL6, BIRC2, RPLP0, MGST3, GIMAP2, SAMHD1, ABHD17A, BAX, JUNB, FAM204A, RPL10A, PHF20, CCND3, ARHGEF12, BTLA, ARHGAP30, RPS26, TMEM258, C1QBP, KLF6, MYC, RPL34, CYRIB, POLD4, ARL6IP4, HERPUD1

Column: cm9-137-1603-s001.xls-Supplementary_Table_2-Unnamed_7
Genes (969): CLEC2B, PATL2, TXK, DBNL, PTPRC, CHCHD7, NHERF1, NDUFB5, ARHGAP30, DDX5, PGAM1, JPT1, MZT2B, HSP90AB1, MT-CYB, SSBP4, NONO, BIN1, CCDC69, EMP3, CARD16, CCR7, RPS5, TMEM106B, RPA2, CD247, AKIRIN1, GZMK, RPL6, RAD21, NSMCE1, ETS1, COX11, CHMP3, PTBP1, ANAPC16, ANXA6, SRGN, ECH1, DONSON, SOD1, RPS23, LAT, IFITM2, CD8B, NDUFB10, MAP1LC3B, PIM1, EVI2B, TMEM243, RGS10, CDK2AP2, CD3D, CD3G, SPAG7, FERMT3, S100A8, LRCH4, VAMP8, GZMA, ARL6IP1, AAK1, H1-10, RPL13, HSPA1A, GZMM, C1orf162, DNAJC8, RPL9, MSN, HMGB2, ATF4, RPSA, PGK1, OAZ1, SNU13, PCBP1, RPS20, NOP10, IFI16, RPL37, CORO1B, CMC1, IGLL5, TPM3, ATP6V0E1, IL10RA, SERP1, SP100, TNIP1, ISG15, NICOL1, ITM2B, TMEM50A, RASGRP2, AKNA, XRCC6, SRSF5, NDUFS2, UBB, EIF4G2, ARHGEF1, ARF5, RPS8, SNRNP70, RPS28, TMSB4X, S100A10, MAX, RPS18, HDDC2, BCLAF1, PPP1CB, TESPA1, PIK3IP1, PCM1, RPS26, EIF3L, NDFIP1, ATRAID, ATP5MC3, RPL34, CALM1, RPL39, GZMB, PPP1CA, PRDX2, PDIA3, BIRC3, NAP1L4, HNRNPK, TBC1D10C, RNASET2, EEF1D, S100A9, DNAJB6, LAMTOR5, TAOK3, RPL41, AIF1, CALM3, PIM2, HLA-DPA1, CCT3, NAP1L1, RNH1, SARAF, TOMM20, MGAT4A, CYTH1, FOS, SOCS3, TRA2B, WDR83OS, EIF4H, MZB1, POLR2J3, RNF166, ZNHIT3, ENSA, GTF2A2, RPL38, IRF9, SSR4, NFKBIA, TMEM219, SUMO1, PRF1, HLA-DRB5, AMD1, REEP5, BTG2, APEX1, PEBP1, GADD45B, ARHGDIB, RPL19, MDH2, NCOR2, OPTN, SLC25A6, RAC1, CEMIP2, RPS17, HNRNPA1L2, LAPTM5, TRIR, MRPL33, CD52, SH2D1A, PRMT1, IFI27L2, ICAM2, TSTD1, STAT3, TPT1, PAK2, COX5B, IMPDH2, RPS21, ARHGAP4, BAZ2A, SLC3A2, ARF6, MYO1F, ATF6B, TPI1, TSC22D4, PSME2, EEF1A1, LEF1, CYBA, RPL15, CD27, RPS11, RBM8A, EIF4A2, MBP, RAB5IF, GNLY, SMIM26, ARL6IP5, IK, COTL1, SIGIRR, RPL36A, PLAC8, PBXIP1, FNBP1, LDLRAP1, TLE4, IFITM1, CCT4, NBEAL1, SDHD, KLHDC2, CYRIB, NACA2, IDS, TMBIM6, COX14, SCP2, PIK3R1, HLA-E, EIF4B, HNRNPDL, S100A11, RPL7, MT-ATP6, SRI, ENO1, TUBA4A, BTF3, OSTF1, BST2, ARRB2, EIF2S2, MRPL54, HNRNPA1, EIF3H, MRPL23, RAB7A, EIF4A1, HSPA1B, TAF1D, ELF1, KTN1, YWHAZ, SERF2, EIF2A, TAP1, BUB3, RPL31, HBA2, EIF1, HNRNPM, C1QBP, CDC42SE2, GIMAP7, SMDT1, PRDX5, REL, RPLP1, CAP1, CAPZA1, CYLD, ATP1A1, DDX21, YWHAQ, CD8A, ABI3, CD44, HMGN3, RAB8A, GNB2, RBX1, NPM1, SPCS2, CALM2, SNRPB, SVIP, RBM39, WBP2, TMA7, LDHB, LMAN2, RNF181, MT-CO2, CD2, CAMK4, C11orf58, MRPS33, TMSB10, RPL21, DUSP1, HNRNPA0, HOPX, FKBP2, ABRACL, SSU72, COPS9, DSTN, TSPAN14, CLIC1, RAD23A, RNPS1, KLRB1, ADGRE5, RPL30, SRP72, RORA, RABAC1, LSP1, CAPN2, CRIP1, MT-ND3, CASP1, CTSC, EIF3F, H4C3, RGS1, HLA-DRB1, TAGLN2, SLC25A5, VSIR, PQBP1, PRR13, RPS9, PRKX, ATP1B3, ABHD14B, NDUFB3, CD69, EZR, LY6E, PSMB10, RBM23, SH3BGRL3, PDCD6, PAIP2, UQCR11, PYHIN1, NDUFA6, PRDX6, PSAP, FAM107B, RPS19, RPL28, CIRBP, PKM, CMTM6, ARHGAP9, ISG20, FIS1, RPL23, HSPB1, CD3E, NDUFA12, KLF3, PPP1R11, TMEM123, PRP4K, ALOX5AP, SDCBP, UCP2, PCED1B, HMOX2, LNPEP, RPL3, RBMX, RNF167, ELOC, SQSTM1, NECAP2, RPS14, FAM204A, TRMT112, RPL4, RPL7A, DYNLL1, RPL18, CNBP, PRELID1, TMED2, TRAT1, MT2A, MLLT6, PSMB9, S1PR4, SUB1, ITGB1, SH3BP5, AHSP, SAT1, PSMD8, MT-ND5, TMEM160, SF3B2, PSMB6, TZMP1, EVI2A, FYB1, CXCR4, RSL1D1, CCL5, NDUFA1, RAP1B, NDUFA3, CSNK2B, ATP5F1A, BIN2, NARS1, CTSS, HMGB1, RCAN3, CD47, OXNAD1, DGKA, HSPD1, ACTB, GNG2, PPA1, NOSIP, SLIRP, UQCRQ, PSMA7, SBDS, CD37, NACA, FYN, GCC2, SELL, MPC2, PTP4A2, NCOR1, FGFBP2, FLT3LG, NDUFB2, ACP1, FOSB, RPS2, TMEM59, FCMR, COPE, RBIS, HSP90B1, VIM, CD63, PET100, MT-ND4, BLOC1S1, CKLF, NDUFA11, IL16, MGST3, RPL35A, CD164, FAM174C, COX7B, EIF3E, RPS19BP1, COX8A, TYROBP, YPEL5, CCNI, CFLAR, IER2, CST7, EEF1G, TMEM14C, TMCO1, MT-CO3, RNF213, LAMTOR1, SCAND1, NOP53, GHITM, PAXX, GAPDH, GIMAP1, IGBP1, SLFN5, RAC2, LSM7, IL7R, KLRG1, ADAR, SEC61B, RPL22, BRK1, POLR2L, UQCRFS1, COX6B1, SRSF4, PRMT2, RUNX3, ARPC5, TNFAIP3, HBD, IFI44L, AKAP13, SYNE2, LAPTM4A, CD7, RPL24, FKBP11, CMPK1, RPS3A, C6orf62, MT-CO1, MT-ND4L, ANKRD12, MTDH, CD99, PSIP1, TUBA1A, NDUFB9, HNRNPF, NDUFC2, POMP, RPL32, PLEK, PA2G4, M6PR, PLP2, PSMA3, CIAO2B, THUMPD1, MYDGF, RPL18A, PTPN6, ATP5MK, NAA10, SNRPB2, PTPN7, RPL10, NKG7, ZEB2, PPP2R5C, GNAI2, MYADM, RPL27A, JAK1, CPNE1, GRK6, ILF3, PSME1, FCGR3A, SHISA5, MYL6, UQCR10, ARHGAP45, PRKCH, ACTR3, SUPT4H1, CD74, SH3KBP1, ACAP1, CORO1A, HADHA, ISCU, H2AZ2, MIF, SPINT2, HNRNPC, ARHGAP15, IL2RG, TRADD, CCDC88C, ARL4C, SAP18, ATP5IF1, ATP5F1D, ATP5ME, RPS27, SIRAL2, KLRD1, PYCARD, TBCB, EEF2, NSD3, NPC2, S100A4, OST4, PPDPF, ST13, CD48, PHF20, DOK2, KRTCAP2, RPS15A, UBE2D2, ACTR2, PDCD4, ARPC4, MT-ND1, TUBA1B, SF1, SRP14, TRAF3IP3, RPS16, ATP5F1B, NDUFA13, GPSM3, MYL12A, TMEM63A, LSM14A, MAGOH, NDUFA2, UBE2L3, PPP1R18, RASAL3, MRPL43, H3-3A, MRPS18B, ALDOA, RPL12, ITM2A, HMGA1, ARHGDIA, CCND3, CCL4, GABARAP, UFC1, WAS, RPL5, DAD1, DENND2D, CSNK1A1, HLA-B, LYAR, IFI6, ARL6IP4, HBA1, BCAS2, IDH2, CBX3, ARF1, PNISR, RPS27L, INPP5D, MICOS10, SAMD9, COX7A2, CCNL1, PARP8, DDX6, PPP1R15A, MRFAP1, SELENOT, ADD3, GPR183, COX7C, ARGLU1, TGFB1, CHMP1B, RIPOR2, PSMB1, SRSF7, GSTP1, RPS29, JUNB, ZFP36L2, TNFRSF25, XCL2, NDUFB7, COX5A, C9orf78, MYO1G, UBC, MRPL57, CSTB, ANP32B, COA1, STK17A, HNRNPA3, RPS4X, STAT1, RSRP1, KHDRBS1, DDX24, LUC7L3, HCLS1, PPIA, PDCD5, CTSW, RCSD1, NR4A2, PSMB8, SMAP2, ITGAL, VPS51, JUN, POLD4, ING4, CSDE1, ZFP36, DGUOK, HERPUD1, IRF1, BAX, HLA-DPB1, LRRFIP1, MRPL11, DEK, LBH, HBB, MAF1, EFHD2, EIF2S3, EIF5A, RPS12, NBDY, RPL13A, BSG, SUN2, FCRL6, RPS25, GUK1, RPS6, KARS1, PABPC1, PTPN4, THOC3, GYPC, BIRC2, MAL, APMAP, BZW1, YBX1, LITAF, TSC22D3, CTSD, LCK, RPS15, MED10, RPL29, PPP4C, RHOA, PSMA4, DDX3X, LIMD2, RPS27A, TMEM258, FRG1, PSMA5, GMFG, TPR, PUF60, CHCHD2, PCBP2, CDKN1B, BUD23, SERBP1, CD6, JCHAIN, PNRC1, TUBB, TENT5C, ZNF90, KRT10, N4BP2L2, COX6A1, ZNF331, HCST, IMP3, NHSL2, SPOCK2, EVL, UBE2L6, PPP1R2, RPL17, CAPZB, TRABD2A, ZFAND1, SELENOK, CYCS, ARPC5L, OCIAD1, ARPC1B, LCP1, DNAJB1, IL32, PSMA2, RPL23A, USP10, RHOH, MYL12B, RNF7, CNN2, ATP5MJ, RPLP0, PLAAT4, RHOG, MYC, PSMB3, ARPC3, SAMD3, EIF3G, EWSR1, HSPE1, PPT1, SRSF2, PFN1, RPS10, SLC25A3, VDAC2, HLA-F, BTG1, CALR, C12orf57, ITGB2, SKAP1, FKBP8, FXYD5, MYH9, RPL37A, MT-ND2, CCDC12, PARK7, ELOB, TMEM107, ANXA11, UBE2I, GIMAP4, DDOST, PPHLN1, CYTIP, DBI, LYZ, APBB1IP, TLE5, LTB, MX1, ATP5MF, APH1A, C12orf75, RPLP2, HNRNPR, TAPBP, PLK3, AUP1, P4HB, TSHZ2, HP1BP3, PCNP, FLNA, PPIB, TERF2IP, HSPA8, ID2, DNAJA1, SEC61G, RPL36, WIPF1, EEF1B2, HLA-C, FOXP1, S100A6, APOBEC3G, TNFAIP8, NDUFC1, RPS4Y1, FGFR1OP2, TRIM56, ATP6V1F, KLF2, TCF7, HTATSF1, FTH1, ACTG1, DRAP1, HNRNPH1, COXFA4, SAMHD1, SNRPG, GNAS, H3-3B, POLR2F, ATP6V1E1, LGALS1, CIB1, RPL10A, GPBP1, CHCHD10, HSP90AA1, ATP5F1E, JUND, AQP3, ERH, LAMP1, CD53, RAB5C, MCUB, ARPC2, SRSF11, SUMO3, GPR65, CD55, CDC37, SPN, ANXA2, TCF25, RAN, ABHD17A, SRRM2, FMNL1, ERAP2, LEPROTL1, GNG5, LTAP1, B2M, RACK1, DYNLT1, CIRSR, DDIT4, FHIT, GZMH, RPL27, SNRPN, RPS13, UBL5, KLF6, NDUFB8, ACTN1, GLRX, GIMAP2, CFL1, JTB, RPL11, SLC2A3, BCL2, ANXA1, HNRNPA2B1, VAMP5, CHST12, SRSF9, AP2M1, DUSP2, ZAP70, CCT6A, PYURF, HBM, PDCD10, HLA-A, RPS7, TPST2, ERP29, FGD3

Column: cm9-137-1603-s001.xls-Supplementary_Table_3-Supplementary_Table_3_The_marker_gene_list_of_five_clusters_for_DCs
Genes (991): ATP5PO, TRIB1, NHSL2, HNRNPU, BST1, RPS12, PLD3, CLEC4E, NAGA, NOP10, ATP2A2, LY96, TM2D3, MAFB, ATP13A3, NEDD8, MEAF6, UBC, TGFBI, RGS18, COX6A1, LTB, ATP5MGL, NDUFB6, PLBD1, SLC7A7, HLA-DQA2, FCAR, IRAK3, LGALS9, BCL2A1, NFKBID, SRSF2, TKT, CARD16, NFIL3, TGIF1, CD36, LCP1, LSM3, RAB32, TXNIP, MCEMP1, HLA-B, CEBPB, WDR74, CCNI, PRR13, RNPEP, DPYSL2, MXD1, PTGIR, BHLHE40, RPL4, ACTR3, ATOX1, SDHC, FN1, LIMD2, ELL2, PTK2B, CNIH4, HACD4, GPR183, COPA, WAC, GNLY, PSMA4, PRAM1, RPS16, CSTA, APBB1IP, RIPOR2, PER1, DDX17, RNASE2, LY6E, GIMAP2, CYCS, RPL7, ATP6V0D1, PILRA, OGA, TMEM154, JAML, PSMB10, ZFP36, GIMAP4, FCGRT, TPT1, SQSTM1, PNISR, RASSF3, S100A4, PIK3AP1, ZFP36L1, GRINA, ACADVL, UBXN1, KLF6, LSM14A, CSGALNACT2, MT-ND4, FOXO3, BLOC1S2, LAP3, NDUFAF3, STX7, RPS27A, MPP1, S100A12, RAP1A, MEGF9, RBM47, HMGN1, KLF2, EHD1, ADCY7, ZEB2, ISG15, MICOS13, BLVRB, HLA-DRA, TRAF3IP3, IRS2, AHSP, IFI44L, BCL6, HBEGF, FKBP8, CIRSR, RBX1, IFI6, DENND3, OSM, TES, SNX27, METTL9, DEFB1, NAMPT, CFP, ARPC1B, TPPP3, LILRA2, HIPK3, THBD, TMEM170B, NFKBIZ, SAP30, CYRIA, MYDGF, AHR, RBM23, SNRPG, MYO1F, DONSON, PTP4A1, TMA7, RASGEF1B, RAB11A, MAP1LC3B, QKI, VDAC3, SERF2, ARHGAP30, RPL27A, SSH2, KLF4, FYB1, SIK1, SEC11A, ARID1A, TUFM, PTCH2, CCL3, MRPS21, RTN3, TMEM50A, APRT, RPS3, RHOC, B4GALT1, AIMP1, CALHM6, RASSF4, TAX1BP1, TAGAP, BANF1, PRKCB, EHBP1L1, C1orf162, LGALS2, RBIS, RPS28, TIMM13, FLI1, TMEM123, MBP, CLEC10A, DNAJC4, TLR4, ITGB2, NDUFB8, LARP7, PCGF5, NACA2, B2M, NACA, G0S2, MKRN1, ALOX5AP, DOK2, OTUD1, TRAPPC1, PUM1, HSP90AB1, TRA2B, SERINC1, NDUFC1, ANKRD44, IFI44, RPS17, RHOG, AP1S2, VPS29, CFL1, CREB5, GNB1, TMED9, SYNGR2, TET2, MYD88, CAPG, SNX10, ATP5MF, TUBA1B, NLRP3, BACH1, LMO2, MIDN, IFI27, ATP5MJ, WASHC4, ACAP2, NUP214, RPLP1, CSNK2B, PAIP2, GNA13, CIMAP1B, MT-ATP8, TMX4, HLA-DRB5, CSRNP1, OAZ2, SEMA4D, JUNB, FOSL2, ANKRD12, HLA-DQA1, CBX3, CLK1, SERPINA1, IER3, RPS6, TAF9, CYP1B1, TOMM7, TMBIM6, YPEL5, CD47, VEGFA, HIF1A, ANXA6, ATP2B1, DMXL2, SLA, PABPC1, MSN, ACSL1, DNAJC15, DUSP6, EIF3M, RPS14, PSME2, SMAP2, EEF1D, PRNP, TMEM230, KLF13, GABARAP, RPL24, CD99, EIF3H, CALR, PJA2, NINJ1, CD302, CTSH, TSC22D3, COTL1, EP300, RPL21, SOD2, C12orf57, SMIM26, HBM, CIAO2B, RPL22, BID, SLC43A2, ARF1, SSU72, CASP1, BLOC1S1, NR4A3, PTGER2, ARPC3, RGS21, PKM, HNRNPAB, RNF213, S100A8, HLA-E, COX6B1, EIF1B, PTPN18, NKTR, SDHB, RPLP0, PTP4A2, JARID2, ADIPOR1, ATP5MC1, H2AJ, RPL10, EIF1AY, C1orf56, HLA-DRB1, TXN2, GPX4, UBE2K, ATP1B3, NAIP, CD53, SCAND1, IRF7, RHEB, ERP29, ACTG1, EVI2B, HIC1, NCKAP1L, IL1R2, OAS1, FCGR2A, COMMD6, CD300E, SH3KBP1, NR4A2, UNC93B1, CD14, EIF4B, RPS11, RPL34, MPEG1, CALM2, RPS7, EMP3, SPTSSA, TNFSF13B, UQCRHL, RNF149, ARL5A, VPS13C, KDM7A, YWHAE, GNAI2, SAT1, CCR1, PAXX, PLAC8, HINT1, BAZ1A, RGS10, ID2, CCL4L2, RBP7, CDV3, TNFRSF1B, RAB10, MACROH2A1, CSF1R, RETN, PPIB, VAMP5, CREBRF, RPL30, PLEK, ARPC2, GCA, ANAPC11, SLC2A6, ICAM1, LYZ, SNRPF, LYN, PSMA3, QPCT, NKG7, IGSF6, UBL5, FKBP5, ASGR1, KCTD12, RNF181, CXCR4, TMEM165, SSNA1, APOBEC3A, PNP, NBEAL1, ZNF331, MT-CO3, ASAH1, ATF4, SECTM1, H3-3A, HNRNPA1, PLAAT4, LEPROTL1, LYST, SOCS3, HMGB2, FOS, ADI1, ACSL3, MYL6, CDC50A, CD44, SERPINB1, PSMB6, NPTN, GADD45B, ETFB, LIPA, ADA2, TIMP2, ZC3H15, CASP4, CMIP, ADD3, RPL15, KDM6B, TAGLN2, MT-CO1, SSB, NMI, ADAM10, SELENOH, LYPLA1, CSF2RA, STAB1, INSIG1, RPL23A, NT5C3A, IER5, CD74, DUSP1, THBS1, S100A10, CLEC7A, PHF11, RILPL2, ZFAND5, YWHAQ, SHISA5, CDK2AP2, MT-ND4L, MOB1A, EAF1, TRIR, CHMP4A, SLC11A1, CTSD, RGS2, TLR2, TRMT112, LMNA, NAAA, RPL9, IFI35, IL2RG, EIF5B, HLA-A, SRP9, ZNF524, CD86, HLA-DQB1, OLR1, MAP3K1, RPL18A, IER2, N4BP2L2, PSMB3, DHRS7, UFM1, RBPJ, CD163, SP100, FRG1, CEP350, PSMB9, GAS7, TLN1, TIMP1, STAT3, POLR1D, TLE4, SNF8, DDT, RNF130, EIF1, DEK, TNFSF10, PFN1, JDP2, SRGN, FKBP1A, ARL4A, MNDA, EPSTI1, MAT2A, PDIA3, OGFR, LIMS1, EFHD2, EIF3L, CLEC12A, ATP5MK, RNF19B, LAMTOR2, CD55, PNRC1, ATG3, NABP1, CRIP1, LSP1, PSAP, FUS, JUND, PAK2, CTSS, CORO1B, FLNA, NUDT21, CDKN2D, ENTPD1, AREG, EREG, RPL36A, IL1B, NDUFS2, CCL4, TIMM8B, GPX1, PRDX2, DSE, HNRNPR, NPC2, NME3, RNF144B, MAP2K1, RPS29, KGD4, ANKRD13D, SELENOT, COPE, FCN1, VCAN, RPL10A, LAPTM5, SRGAP2C, UBALD2, PTPRC, TUBA1A, PGAM1, SPATA13, BLVRA, CCL3L3, ARPC5, TNFAIP2, ANXA2, MIF, PPIF, NONO, NUCB1, MRC1, NDUFB2, COMT, RPS19, OSCAR, TMSB10, RPL26, UBE2L3, CST3, AKAP13, ZFP36L2, UBE2D1, ERBIN, BASP1, UTRN, OAS3, ASAP1, PPP1R15A, FBP1, CDC42EP3, CD63, CCZ1, RPS26, CD48, WIPF1, CES1, RPS3A, FPR2, JUN, FTH1, RPS18, TOB1, ADRM1, AKIRIN2, RNH1, TPM4, SAMSN1, MYL12A, CD83, GABPB1, CIB1, BRI3, TYMP, SP110, WARS1, TFRC, MGAT1, SRSF3, OTULINL, MX2, ZNF106, RAC1, HBA1, CORO1A, EIF3A, NSA2, RPS24, CD1C, C19orf38, C9orf72, TGFB1, RPL8, AGFG1, HLA-DMB, PARP14, ANPEP, PCMT1, SYAP1, TMEM219, RIOK3, TRPM2, PFKL, RNASEK, JAK2, SNAP23, CYC1, POLR2F, LSM5, TMEM14C, RPS20, MYH9, CTDSP2, SH3BGRL3, UQCRB, IK, S100A9, OAS2, SELENOK, RPL23, CNIH1, SKIL, NAGK, HAVCR2, YWHAB, DPY30, ZNF90, PHACTR1, RPL37, MPLKIP, CX3CR1, RGCC, GNAQ, UBA52, ACTN1, CSNK1A1, MCL1, HLA-F, LILRB1, SAMHD1, PLEKHO1, TBCA, RPS4Y1, RSRP1, MT-ND5, FAM120A, POLR2E, ATP6V1A, SCO2, HBA2, RPL17, MT-ND1, MRPL23, XAF1, HERPUD1, SNX6, SLC25A37, SPI1, RABGAP1L, LST1, TMEM256, CCL26, ALDH2, KCNE3, CEBPD, STXBP2, FKBP2, RPN2, RPLP2, IRF1, MIS18BP1, C5AR1, SOD1, MT-CYB, TAF1D, YPEL3, RFLNB, VAPA, WSB1, HBD, ZBTB43, AGTRAP, ETS2, FXYD5, MAP3K2, STK17B, TAMALIN, GLRX, FMNL1, RAB27A, CTDSP1, SNRPD2, CD37, CPPED1, TMEM107, TRIM22, ATP6V1B2, IVNS1ABP, IL10RA, CXCL8, TOP1, RPS2, KIF22, CD68, VDAC1, FBXL5, MARCKS, STK4, SEC61B, COA3, GABARAPL1, PYGL, RAB31, BEST1, GAPT, UQCR11, FAM133B, CD52, LGALS1, CD4, AHNAK, RAB5C, CFD, NBPF14, MT-ATP6, RPS8, NDUFA12, CKAP4, SGK1, RPL28, CDC37, MT-CO2, CNBP, ITGAL, RPS5, PECAM1, MAP3K8, PSENEN, TPI1, SPCS2, CHD1, FGL2, VAMP8, IFITM1, WDR83OS, RPS13, RBM39, POLR2K, HNRNPL, PLSCR1, PLIN2, MRPL41, PNPLA8, CARS2, DECR1, HLA-DMA, MEF2A, PDE4B, STAT1, ANXA1, LENG8, C3AR1, IL10RB, FTL, IFNGR2, RIPK2, EIF4A2, CSTB, RPL36AL, SMCO4, KIAA0930, ITM2B, ADGRE5, NIN, MT-ND3, UBE2L6, EIF3F, DRAM2, RNASET2, CD46, PTGES3, CHCHD10, HMOX1, FOSB, EML4, SEMA4A, GTF3C6, ARID4B, SRSF9, CLEC4A, NDUFAB1, BAX, S100A11, CAPZB, ARHGDIB, RPL27, UPP1, IFI16, PAK1, SH3BP5, UQCRH, SUMO1, MORF4L1, RAB8A, ITGAX, TMPO, ATRAID, MTPN, NOSIP, TRIM38, RPL35A, HBB, ITGAM, NFKB1, RPS21, AIF1, PARP9, RAP2B, CYBB, PLAUR, COX5B, CTNNB1, TBCB, TMEM167A, CMTM6, TCOF1, RNF13, ATP6V0B, NDUFA6, IFITM3, FPR1, CAPZA2, HLA-C, UQCR10, PCBP1, PET100, SLC2A3, SMCHD1, OGFRL1, EIF3G, ENO1, CYTIP, LRRK2, EIF5A, CYTH1, RUNX1, IRF2BP2, RPS27L, MX1, NFKBIA, SCAF11, CALCOCO2, HMGB1, DUSP23, ADAR, MS4A6A, RPL6, EVI2A, BTG1, EMB, FOLR3, FOXN3, VIM, CSF3R, GNAS, PGK1, HLA-DPA1, LGALS3, GAPDH, UBE2R2, RPS23, MGST1, VMP1, LILRA5, RPL13, EGR2, LRRC25, DRAP1, TRAPPC5, HLA-DPB1, CHCHD2, SERP1, LTAP1, CCNH, CTSC, CFLAR, ACTB, TNFAIP3, COX6C, IFITM2, YBX1, PTPN6, NCF1, RPL39, EEF1A1, NAA20, NADK, RPL22L1, PIAS1, SELL, DNAJA1, AZI2, LPGAT1, PURB, ATP5F1E, GPBP1, H3-3B, PPP1CB, RPS15A, RBM3, RNF138, CRTAP, RPL3, LILRB2, NDUFS5, PELI1, JMJD1C, ATP5F1D, RASSF5, F13A1, NCF2, TREM1, PFKFB3, FCER1G, EEF1B2
